Paper: PMC10170710
Gene lists read by software from the paper's tables and supplementary files (Rummagene). Names were converted to human gene symbols, whatever the organism studied; row order is not kept.

Column: 40659_2023_437_MOESM6_ESM.docx-0-Gene
Caption: Supplementary Material 6
Genes (5): APOBEC3A, APOBEC3B, APOBEC3H, GAPDH, IL6
